Paper: PMC7285916
Source: Rummagene, which extracts columns of genes from supplementary tables. Genes are given as human symbols even where the study used another organism, and not in the table's order.

Column: main.nxml--Gene
Caption: on each plate. All efficiencies were between 92.7%–107.0% (1.927–2.070) and regressions r2 ≥ 0.99 (**Table 2**)  Gene specific qPCR run detailsValueALCAMBSGCD59CD63CLIC1CLIC4EDIL3ENGEPHA2FN1IGFBP7ITGA1LAMP1LRRC59MCAMNECTIN2NT5EPPIAPUM1TBPTFRCTHY1TLN1TMEM47YWHAZ
Genes (25): ALCAM, BSG, CD59, CD63, CLIC1, CLIC4, EDIL3, ENG, EPHA2, FN1, IGFBP7, ITGA1, LAMP1, LRRC59, MCAM, NECTIN2, NT5E, PPIA, PUM1, TBP, TFRC, THY1, TLN1, TMEM47, YWHAZ

Column: mmc1.docx-1-Gene
Caption: Supplementary material
Genes (20): BSG, CD59, CD63, CLIC1, CLIC4, EDIL3, ENG, EPHA2, FN1, IGFBP7, ITGA1, LAMP1, LRRC59, MCAM, NECTIN2, NT5E, TFRC, THY1, TLN1, TMEM47
